Paper: PMC13789919
Source: Rummagene, which extracts columns of genes from supplementary tables. Genes are given as human symbols even where the study used another organism, and not in the table's order.

Column: v1.xml-Table_1-Abbreviation
Genes (6): C4B CTSC JUP KDM5D PAEP QKI
